Paper: PMC10794554
Source: Rummagene, which extracts columns of genes from supplementary tables. Genes are given as human symbols even where the study used another organism, and not in the table's order.

Column: fgene-14-1293974.nxml-TABLE_1-Variant_type
Genes (21): B2M, BCL6, CASP8, CD276, CHD2, CHD4, CSF3R, DNMT3B, FAS, FGF14, FYN, IKZF1, INPP4A, KMT2B, MAP2K1, MST1R, POLD1, RICTOR, RUNX1T1, SUZ12, TOP1

Column: Table3.xlsx-Sheet1-Table_S3_The_average_depth_for_131_genes_enriched_by_TSO500_panel
Genes (131): ABL1, AKT1, AKT2, ALK, APC, AR, ARID1A, ATR, ATRX, AXL, BARD1, BCL6, BLM, BMPR1A, BRAF, BRCA1, BRCA2, BTK, CARD11, CCND1, CCND3, CCNE1, CD79B, CDH1, CDK12, CDK4, CREBBP, CSF1R, CTNNB1, DDR2, DNMT3A, EGFR, EML4, EP300, EPCAM, ERBB2, ERBB3, ERCC1, ERCC2, ERCC4, ERCC5, ERG, ETS1, ETV4, EWSR1, FANCA, FANCD2, FANCE, FANCG, FANCI, FBXW7, FGF10, FGF2, FGF3, FGF6, FGFR1, FGFR3, FLCN, FLI1, FLT1, FLT3, GATA2, GATA3, GEN1, GNA11, GNAS, HNF1A, HRAS, IDH1, IDH2, JAK1, JAK2, JAK3, KDR, KIT, KRAS, MAP2K1, MAP2K2, MAX, MDM4, MED12, MET, MLH1, MLLT3, MRE11, MSH2, MSH3, MSH6, MTOR, NBN, NF1, NFE2L2, NOTCH1, NOTCH2, NOTCH3, NRAS, NRG1, NTRK1, NTRK3, PDGFRA, PDGFRB, PIK3CA, PIK3CD, PIK3CG, PIK3R1, PMS2, PPARG, PPP2R2A, PRKAR1A, PTCH1, PTPN11, RAD51B, RAD54L, RAF1, RB1, RECQL4, RET, ROS1, RPS6KB1, SDHB, SF3B1, SLX4, SMARCB1, SMO, STK11, TERT, TET2, TFRC, TP53, TSC1, TSC2

Column: Table7.xlsx-Sheet1-Unnamed_2
Genes (100): ABL1, AKT2, ALK, APC, AR, ARID1A, ATR, ATRX, BARD1, BCL6, BLM, BMPR1A, BRAF, BRCA1, BRCA2, BTK, CARD11, CCND1, CCND3, CCNE1, CD79B, CDK12, CDK4, CREBBP, CSF1R, CTNNB1, DDR2, DNMT3A, EGFR, EP300, EPCAM, ERBB2, ERBB3, ERCC1, ERCC2, ERCC4, ERCC5, ERG, ETS1, FANCA, FANCD2, FANCI, FBXW7, FGF10, FGF3, FGF6, FGFR1, FGFR3, FLCN, FLI1, FLT1, FLT3, GATA3, GEN1, GNA11, GNAS, HNF1A, HRAS, JAK1, JAK2, KDR, KIT, KRAS, MAP2K1, MAP2K2, MED12, MET, MLH1, MSH3, MSH6, MTOR, NBN, NFE2L2, NOTCH1, NOTCH2, NOTCH3, NRAS, NRG1, NTRK1, NTRK3, PDGFRA, PDGFRB, PIK3CA, PIK3CG, PIK3R1, PPARG, PTCH1, PTPN11, RAD54L, RECQL4, RET, ROS1, RPS6KB1, SF3B1, SLX4, SMO, TET2, TP53, TSC1, TSC2

Column: Table8.xlsx-Sheet1-Unnamed_2
Genes (76): ABL1, ABL2, AKT1, ALK, APC, AR, ARAF, ARID1A, ATM, ATR, BAP1, BRAF, BRCA1, BRCA2, CCND1, CDH1, CDK12, CDK4, CTNNB1, DDR2, EGFR, ERBB2, ERBB3, ESR1, EZH2, FBXW7, FGFR1, FGFR2, FGFR3, FLT3, FOXA1, FOXL2, GATA3, GNA11, GNAQ, GNAS, HNF1A, HRAS, IDH1, IDH2, JAK2, KDM5C, KDM6A, KEAP1, KIT, KRAS, MAP2K1, MAPK1, MET, MLH1, MPL, MYCN, MYD88, NF1, NF2, NOTCH1, NPM1, NRAS, PBRM1, PDGFRA, PIK3CA, PTEN, PTPN11, RET, RHEB, RHOA, RIT1, ROS1, SETD2, SMAD4, SMO, SPOP, TERT, TP53, TSC1, VHL

Column: Presentation3.PDF-0-TSC1
Genes (17): APC, BLM, CREBBP, CSF1R, EP300, ERCC1, FGF6, GEN1, MSH3, NTRK1, NTRK3, PDGFRA, PTCH1, RET, RPS6KB1, SF3B1, SMO
